Paper: PMC9957274
Source: Rummagene, which extracts columns of genes from supplementary tables. Genes are given as human symbols even where the study used another organism, and not in the table's order.

Column: genes-14-00284.nxml--Gene
Caption: and 12 genes were downregulated in patients with COPD compared to the normal group (**Table 2**)  List of differentially expressed total RNAs using GEO2RLRRC36NCKAPSFRZBROBO2CXCL12BMP5GEMTRPC6SGIP1C1QTNF7CD163RNASE2PSAT1NME1AKR1C2CTSESDR16C5PLIN2KRT7SHMT2
Genes (19): CD163, AKR1C2, TRPC6, CTSE, SHMT2, LRRC36, PLIN2, RNASE2, ROBO2, SGIP1, GEM, PSAT1, FRZB, BMP5, SDR16C5, KRT7, CXCL12, NME1, C1QTNF7
